Paper: PMC12833908 (part 3 of 4)
Gene lists read by software from the paper's tables and supplementary files (Rummagene). Names were converted to human gene symbols, whatever the organism studied; row order is not kept.

Column: media-9.xlsx-Oligo-braak_increase_late
Genes (248): ABCA6 ACER3 ADAM10 ADAM12 ADAMTSL3 ADARB2 ADGRL3 ADIPOR2 ADSS2 AGAP1 ALCAM AMER2 ANAPC16 ANKRD18A ANLN APOLD1 ARHGAP12 ARHGAP17 ARHGAP32 ARHGAP5 ARL15 ARRB1 ATXN1 BBS9 BBX BCL2 BNIP3L C10orf90 CA2 CAB39L CADM1 CADM2 CAMKMT CCP110 CDH13 CDH20 CDK6 CDKL1 CEP128 CHD7 CHDH CHORDC1 CLCN4 CLIP4 CLMN CNOT2 CNTNAP2 COPA CPEB3 CPM CPQ CREBRF CSMD3 CTBP2 CTNNA1 DENND11 DHCR24 DIP2B DIP2C DNAJB6 DOCK1 DOCK5 EDIL3 EFHD1 EHBP1 ELF1 ELF2 ELMO1 ERBB4 ERBIN FAM13B FANCC FBXL7 FCHSD2 FDFT1 FIGN FKBP5 FMNL2 FRYL FUT9 FXR1 GDAP1 GNAO1 GOLM2 GPRC5B GRIA4 HDAC4 HMBOX1 HNRNPA2B1 HP1BP3 HSP90AA1 HTRA1 IGF1R IKZF2 INPP5A IRAK2 ITPKB ITPR1 ITPR2 JADE2 JAKMIP3 KANK1 KANSL1 KANSL1L KAZN KCNIP3 KCNMB4 KHDRBS3 KIAA1958 KIF13B KIF19 KIRREL3 KNOP1 L3MBTL4 LAMP2 LCORL LDLR LDLRAD3 LGR4 LIFR LRP1B LRP4 LRRC1 LSS MAN2A1 MAP2K4 MAP4K5 MAPT MBNL1 MCPH1 MDGA2 MIB1 MID1IP1 MITF MKLN1 MSI2 MSMO1 MT-ATP6 MT-CO2 MT-CYB MT-ND3 MTMR2 NBDY NBEA NCAM1 NCAM2 NCKAP5 NCOA7 NDRG1 NDRG2 NDUFAF6 NFASC NFIB NFKB1 NFKBIZ NLGN1 NPAS3 NUFIP2 NUP210L OTUD7A P2RX7 PAPOLA PBX1 PDE1C PDK4 PDS5B PEAK1 PEX5L PGBD5 PHACTR3 PHF21A PHYHIPL PIEZO2 PLCL1 PLD5 PNISR PNPT1 PPA1 PPFIBP2 PPP1R9A PPP4R2 PRKCE PRKD1 PRKX PRUNE2 QDPR RALGPS1 RBM48 RDX RELN RFTN2 RFX3 RGCC RHOBTB1 RNF144A RTN1 SASH1 SELENOP SEM1 SEMA5A SEPTIN8 SGK1 SLC22A23 SLC25A48 SLC38A2 SLC39A11 SLC44A1 SLC5A11 SLC6A15 SNCA SORT1 SPOCK3 SPP1 SRRM2 SSBP2 ST3GAL6 ST6GALNAC3 STAG1 STARD13 SUN2 TANC2 TBC1D5 TCF12 TIAM2 TLE4 TMCC2 TMPRSS5 TMT1A TNKS TNRC6B TPD52L1 TRMT11 TSEN15 USP31 USP32 WAC WDFY3 WWOX XPO1 ZBTB16 ZCCHC24 ZDHHC11B ZFPM2 ZMYND8 ZNF521 ZNF652 ZNF706 ZSWIM6

Column: media-9.xlsx-Oligo-braak_decrease_late
Genes (250): ABCA5 ACSL4 ACTB ACTG1 AGPAT4 AIG1 AK5 ANAPC5 ANK2 ANKIB1 ANKS1B ANO4 ASPA ASTN2 ATG10 ATP10B ATP8A1 ATP8A2 ATP9B AUTS2 BABAM2 BACE1 BAZ2B BCAS1 CARNS1 CCDC7 CCDC82 CCDC88A CDH11 CDH12 CECR2 CERCAM CFAP298-TCP10L CFTR CIRBP CLASP2 CLIC4 CLVS1 CMTM5 CNP COL4A5 CPB2 CREB5 CTNNA3 CYP7B1 DAAM2 DAPK2 DENND5A DIP2A DLC1 DMD DNAAF9 DNM1L DOCK3 DPH6 DPYD DYNC2H1 DZIP3 ELAPOR2 EMC10 ENO4 ENOSF1 ENPP2 EVA1C EXOC6B FAR1 FBXO7 FGFR2 FGGY FNBP1 FOLH1 FRMD4B FTCDNL1 FTH1 FUT8 GALNT13 GARNL3 GAS7 GLDN GPBP1 GRAMD2B GREB1L GRIA2 GRIK4 GRIN2A GSTK1 H3-3B HECW2 HHIP HIP1R HMGN1 HS3ST5 IFNGR2 INTU IQGAP1 ITFG1 JAM3 JAZF1 JMJD1C KATNIP KCNH8 KIDINS220 KIF13A LDB3 LDLRAD4 LIMA1 LIPA LMTK1 LPAR1 LPGAT1 LRRC8B LRRTM3 LSAMP LUC7L3 MAG MARCKSL1 MBP MEF2A MOBP MOG MTMR7 MTUS1 MUSK MYO5A NAALADL2 NAV3 NCBP3 NECAB1 NEK3 NHLRC3 NKAIN2 NKTR NRXN3 OPALIN OSBPL1A PADI2 PAFAH1B1 PALM2AKAP2 PCM1 PDCD6IP PDE1A PDE4D PDE5A PDE8A PER3 PHACTR4 PHLDB1 PIGH PIGU PLA2G4C PLEKHG3 PLEKHH1 PLLP PLP1 PLS3 PNN POC1B POGZ POLR2F PPFIA2 PPP1R12B PPP1R14A PPP1R16B PPP2R2B PPP2R3A PRKACB PRR5L PSD3 PSEN1 PTK2 PTPDC1 QTMAN RAP1GDS1 RASAL1 RASGRF2 RBM25 RBPJ RETREG1 RHOU RIMS1 ROR1 RORA RPS6KA2 RUFY2 S100B SAMD4B SCD5 SEC14L5 SECISBP2L SEMA3B SEMA4D SEPTIN2 SEPTIN4 SERINC5 SF1 SH3GL3 SIK3 SLC13A3 SLC1A3 SLC25A13 SLC4A8 SLC6A1 SLC7A14 SLF2 SNX29 SPATA22 SRRM1 ST3GAL5 STAG3 STMN4 STOX2 STRN SUMF1 SVEP1 SYT14 TDRD3 TFCP2 TJP1 TMEM144 TMEM165 TMEM235 TMEM278 TP53TG5 TRIM13 TRIM9 TRPC1 TRPC4AP TSGA10 TUBA1A TXNIP UACA ULK2 UNC5C UNC79 USP40 UVRAG WIPF1 WSB1 ZDHHC21 ZDHHC9 ZEB2 ZFYVE16 ZKSCAN1 ZMAT1 ZNF189 ZNF280D ZNF518A ZNF609 ZNF708 ZRANB2

Column: media-9.xlsx-Oligo-Protective_early
Genes (246): ABI3BP AGBL3 AGTPBP1 AKNAD1 ANKRD28 ANKRD30BL ANKUB1 AOX1 APC2 ARG2 ARGLU1 ARHGAP15 ARIH2 ARL2BP ASPHD1 ASTN2 ATP6V1D ATP8A2 BAIAP2L2 BCAS1 BCAT1 BCL2L14 BTD C11orf65 C12orf56 CALD1 CC2D2B CCDC18 CCNC CD55 CD9 CD99L2 CDH12 CDH13 CEMIP CES4A CFAP298-TCP10L CFTR CIRBP CKB CLIC4 CLOCK CLVS1 CNDP1 CNP CNTN5 COL10A1 CPB2 CREB5 CRLF3 CYSTM1 DDHD1 DDHD2 DDR1 DDX5 DLEU7 DMD DNAJC2 DNM1L DOCK2 DPYD DUOX1 DYSF EFCAB13 EMC10 EMC3 ENO4 ENOSF1 ENTPD3 ERAP1 EYS FAM13C FAM184B FBXL13 FILIP1L FMO5 FSIP2 FTH1 FTL GAS7 GCNT1 GLIPR1L1 GPC3 GPR155 GREB1L GRIN2A GSTK1 H3-3B HAPLN2 HEPN1 HHIP HIP1R HMGN1 HPN HS3ST5 IFIT2 IFIT3 IFNGR2 IL3RA IL7 INKA2 INSYN2A IRF1 JUND KATNIP KCNH8 KCNIP4 KCNK10 KCNMB4 KCNQ1 KIAA0930 KIF19 KLF9 KLHL28 KLHL32 LAMA2 LMTK1 LRPAP1 LRRTM3 LUC7L3 MAK MAP3K15 MEF2A MOG MTCP1 MTMR7 MTUS1 MUSK MYH11 MYRF MYRIP NAALADL2 NECAB1 NKTR NKX6-2 NMNAT3 NRXN3 NTM NUF2 NUP210L OFD1 P4HA3 PACRG PALM2AKAP2 PARG PAXBP1 PDCD6IP PDCD7 PDE1A PDE5A PDXDC1 PEBP1 PEX1 PHLDB1 PIGC PIGH PIK3CB PLAG1 PLEKHH1 PLLP PLP1 PNN PPFIA2 PPP1R14A PPP2R2B PRR18 PSMA3 PSMG4 PTGR1 PTK2 PTN PTRH2 RAB11A RAPGEF5 RAPH1 RASA1 RASGRF2 RBM25 RHOU RIMS1 RNF111 RPA3 RPS27 RPS6KA2 SAMD4B SCD SCD5 SEMA3B SEMA3E SGMS2 SHOC1 SIK3 SLAIN1 SLC4A8 SLC60A2 SLC7A14 SNED1 SNRNP70 SNTG1 SPATA1 SPATA22 SPDYE3 SPINT2 SRP54 SRSF5 ST3GAL5 STAG3 STAT1 STK3 STMN4 STRADB SVEP1 SYCP2 SYT11 TAF1D TCHP TERF2IP TMEM258 TMTC4 TNIK TOM1L1 TP53TG5 TPST1 TREH TRIM13 TSBP1 TSC22D4 TTC23L TTC6 TTN TUBA1A UBE2U UNC5C UNC5D UNC79 VAV3 WDR12 WSB1 ZC2HC1C ZFHX2 ZFYVE16 ZIC4 ZNF565 ZNF708 ZRANB2 ZRANB3

Column: media-9.xlsx-Oligo-Damaging_early
Genes (248): ABCA8 ACER3 ADAM10 ADAMTSL3 ADARB2 ADGRB3 AGAP1 AK5 ALCAM AMER2 ANAPC16 ANLN APOLD1 ARFGEF3 ARHGEF7 ATG4C ATP11A ATP8A1 BBS9 BBX BCAS3 BOK BPTF C10orf90 CA2 CADM1 CADM2 CAMK2D CAMKMT CCDC59 CCDC88A CCP110 CD22 CDH20 CDK12 CDK18 CDK19 CDKL1 CHKA CHORDC1 CLASP1 CLIP4 CNNM2 CNTNAP2 CORO2B CPEB2 CPM CPQ CREBBP CREBRF CRYAB CTTNBP2 DCC DENND1A DIP2B DIP2C DLG1 DNAJA1 DNAJB6 DNMT3A DOCK1 DOCK10 DPYSL5 DSCAML1 EFHD1 ENOX1 EPB41L2 FAM124A FAM171A1 FBXO32 FHIT FMNL2 FRYL FTO FXR1 GDAP1 GLTP GNAO1 GOLM2 GPR174 GRB10 GRM3 H2AC6 HBP1 HDAC4 HERC4 HIBCH HIP1 HIPK2 HMGB1 HP1BP3 HSP90AA1 HSP90AB1 HSPA1A HSPA4L HSPD1 HSPH1 HTRA1 IGF1R INF2 JAKMIP3 KANSL1 KCNJ2 KDM4C KIAA1755 KIAA1958 KIF5C KIZ KLHL24 LCOR LCORL LDLRAD3 LGR4 LIFR LIMCH1 LPP LRP2 LRRC1 MAGI2 MAN2A1 MAP2K4 MAP4K5 MAPK10 MAPRE2 MAPT MBNL1 MDGA2 MEGF10 MFAP3L MIB1 MICAL3 MOBP MPDZ MSI2 MT-ATP6 MT-CO2 MT-CO3 MT-CYB MT-ND1 MT-ND2 MT-ND3 MT-ND4 MVB12B NAA16 NAV2 NBEA NCAM1 NCKAP5 NDUFAF6 NEO1 NFIA NFIB NKAIN2 NT5DC1 NUFIP2 OSBP2 P2RX7 PAPOLA PBX1 PCDH9 PCGF5 PDS5B PDZD2 PEX5L PHLPP1 PIEZO2 PLCE1 PLCL1 PLD1 PLOD3 PNISR PPFIBP2 PPP1R9A PPP6R3 PRKD1 PRUNE2 PTGES3 PWWP2A QDPR RASGRP3 RBFOX1 RFTN2 RFX3 RNF144A RNF220 RTN4 SASH1 SEM1 SEMA5A SEPTIN8 SERPINI1 SFMBT2 SGCD SH3GL3 SH3KBP1 SH3TC2 SHTN1 SLC22A23 SLC25A13 SLC38A2 SLC39A11 SLC9A9 SLCO1A2 SNCA SORBS1 SORT1 SOS1 SPOCK1 ST13 ST18 ST6GALNAC3 STIP1 STPG2 SUGT1 TBC1D5 TCF4 TCP11L2 TIAM1 TIAM2 TLE4 TMCC2 TMEM98 TNKS TNRC6B TRA2A TSEN15 TSPAN5 TTLL11 UBE2D3 UGT8 USP47 UTP23 VTI1A WDPCP WDR20 WHRN WWOX XPO1 XYLT1 YPEL2 ZBTB1 ZDHHC20 ZFHX4 ZHX2 ZNF397 ZNF532 ZNF704 ZNF706

Column: media-9.xlsx-Oligo-Protective_late
Genes (249): AASS ABCA2 ADAMTS18 AGBL3 AGBL4 AGPAT4 AHI1 AIG1 AKAP6 ANK2 ANKRD30BL ANKUB1 ANO4 ARHGAP15 ASTN2 ATG10 ATP8A2 ATRNL1 BABAM2 BCAS1 BCAT1 BCL2L14 BTAF1 CARNS1 CC2D2B CCDC7 CCDC82 CCDC91 CCNL1 CCSER1 CD46 CD47 CD55 CDH12 CEMIP CERCAM CFAP298-TCP10L CFTR CIRBP CLASP2 CLIC4 CLVS1 CNP CNTN5 COL4A5 COL9A2 CPB2 CREB5 CSMD1 DDHD1 DDX17 DDX24 DENND4A DLC1 DLGAP1 DMD DNM1L DOCK2 DOCK3 DPH6 DPP10 DPYD DTNA DZIP3 EMC10 ENOSF1 EVA1C FBXO7 FGF14 FGFR2 FILIP1L FMN1 FNBP1 FNBP4 FOLH1 FTH1 GALNT13 GLDN GOLGA4 GPM6A GPR137C GRAMD2B GREB1L GRIA2 GRIK2 GRIN2A GRM7 GSTK1 HAPLN2 HERC1 HGSNAT HHIP HIP1R HYCC1 IBTK IFNGR2 IMMP1L IQGAP1 ITFG1 ITGA2 JAK1 JAM3 JMJD1C KALRN KATNIP KCNH8 KCNIP4 KCNQ5 KHDRBS2 KIF13A KLHL32 LAMA2 LDB3 LDLRAD4 LIMA1 LMTK1 LPGAT1 LRP1B LRRC8B LRRTM3 LRRTM4 LSAMP LTBP1 LUC7L3 MBP MEF2A MOG MON2 MUSK MYO6 MYRF NAALADL2 NALF1 NAV3 NECAB1 NEGR1 NEK3 NHLRC3 NKTR NOVA1 NRG3 NRXN1 NRXN3 OPALIN OPCML OXR1 PAFAH1B1 PAK1 PALM2AKAP2 PAXBP1 PCM1 PDCD6IP PDE1A PDE4D PDE5A PDE8A PDHX PER3 PHLDB1 PIGH PIK3C2A PIK3CB PKD2 PLA2G4C PLCB1 PLEKHH1 PLLP PNN POGZ PPFIA2 PPP1R14A PPP2R2B PRKACB PSD3 PTK2 PTS RAB11A RALYL RASGRF2 RBM25 RBPJ RHOU RIMS1 RIMS2 RIN2 ROBO2 ROR1 RORA RPS6KA2 RUFY2 RYR2 SAMD4B SCD SECISBP2 SEMA3B SEPTIN4 SGCZ SIK3 SLC1A3 SLC22A15 SLC25A36 SLC4A8 SLC7A14 SLC9B1 SNRNP70 SNTG1 SPATA22 SPDYE3 SREBF1 SRP54 SRSF11 SRSF5 ST3GAL5 STAG3 STAT1 STK3 STMN4 STOX2 STXBP5L SVEP1 SYT1 SYT14 TAFA2 TBC1D2 TENM2 TENT2 TERF2IP TMEM165 TMEM232 TP53TG5 TRIM13 TRPC1 TTC23L TTL TUBA1A UNC5C UNC79 VAV3 WSB1 ZFYVE16 ZKSCAN1 ZMAT1 ZNF189 ZNF248 ZNF280D ZNF518A ZNF565 ZNF708 ZRANB2

Column: media-9.xlsx-Oligo-Damaging_late
Genes (247): ACER3 ADAM10 ADAMTSL3 ADARB2 ADIPOR2 AGAP1 ALCAM AMER2 ANAPC16 ANLN APLP1 APOLD1 ARFGEF3 ARHGAP12 ARHGAP35 ARHGEF7 ATXN1 BANP BBS9 BBX BCL2 BNIP3L BOK C10orf90 CA2 CADM1 CADM2 CCP110 CD22 CDH13 CDH20 CDKL1 CHORDC1 CLCN4 CLMN CORO2B CPEB2 CPM CPQ CRADD CREBBP CREBRF CRYAB CTBP2 DENND11 DIP2B DIP2C DLG1 DNAJA1 DNAJB1 DNAJB6 DOCK1 DOCK5 DOCK9 DPYSL5 DSCAML1 EFHD1 ELAVL3 ELMO1 ENOX1 ERBIN FAM124A FBXO32 FDFT1 FKBP5 FMNL2 FRYL FXR1 GAB1 GDAP1 GNAO1 GOLM2 GPM6B GPRC5B GRM3 H2AC6 HBP1 HDAC4 HIP1 HIPK2 HMBOX1 HMGB1 HNRNPA2B1 HP1BP3 HSP90AA1 HSP90AB1 HSPA1A HSPH1 HTRA1 IGF1R INPP5A IRAK2 IRS2 ITPKB KANK1 KANSL1 KCNJ2 KIAA1958 KIRREL3 KIZ KLHL24 KNOP1 LAMP2 LCOR LDLRAD3 LGR4 LIFR LIMCH1 LRP2 LRP4 LRRC1 MAN2A1 MAP2K4 MAP4K5 MAP7 MAPRE2 MAPT MBNL1 MEGF10 MFAP3L MIB1 MICAL3 MID1IP1 MKLN1 MPDZ MSI2 MT-ATP6 MT-CO1 MT-CO2 MT-CO3 MT-CYB MT-ND1 MT-ND2 MT-ND3 MT-ND4 MVB12B NCAM1 NCAM2 NCKAP5 NCOA7 NDRG1 NDRG2 NDUFAF6 NEO1 NFASC NFIA NFIB NPAS3 NUFIP2 NUP210L OSBP2 P2RX7 PAPOLA PBX1 PCDH9 PCMTD2 PCSK6 PDE1C PDK4 PDS5B PDZD2 PEX5L PHACTR3 PHLPP1 PIEZO2 PLCL1 PLD5 PLOD3 PNISR PPFIBP2 PPP4R2 PREX1 PRKCE PRKD1 PRKX PRUNE2 PTGES3 PWWP2A QDPR QKI RASSF2 RBM48 RELN RFTN2 RFX3 RNF144A RNF220 RTN4 SASH1 SELENOP SEM1 SEPTIN8 SGK1 SGMS1 SH3TC2 SHTN1 SLC22A23 SLC38A2 SLC39A11 SLC44A1 SORCS2 SORT1 SPOCK1 SPOCK3 SPP1 SRRM2 ST13 ST18 ST6GALNAC3 STAG1 STARD13 STIP1 SUGT1 TAFA5 TBC1D5 TBCD TIAM2 TLE4 TMCC2 TMEM98 TMPRSS5 TMT1A TNKS TNRC6B TRA2A TSEN15 UBE2D3 UBL3 UGT8 USP31 UTP23 UTY VEZF1 WWOX XPO1 XYLT1 YPEL2 ZBTB1 ZBTB16 ZCCHC2 ZCCHC24 ZDHHC11B ZDHHC20 ZNF397 ZNF652 ZNF706 ZSWIM6

Column: media-9.xlsx-OPC-braak_increase_early
Genes (249): AASS ABCC8 ABLIM1 ACACB ACAN ACSL3 ADAMTS9 ADIPOR2 AGMO AHCYL1 AKT3 ALDH1L1 ALK AMZ1 ANK2 ANKRD44 APBA2 APCDD1 APOD ARHGAP15 ARHGAP32 ARHGEF3 ARHGEF6 ARIH2 ASIC2 ATP13A4 ATP1A2 ATP2B1 ATRNL1 B2M BAALC BCKDHB BCL6 BCR BEST3 BMERB1 CACNG5 CADM1 CAMK2D CAMTA1 CAV3 CD81 CD99L2 CDH20 CEBPD CHD2 CHST3 CHST8 CHST9 CLU CNTN3 CPEB2 CPNE5 CRACDL CREM CRIM1 CRISPLD2 CSGALNACT1 CSMD2 CSPG4 CTNNA1 DGKB DGKG DIP2C DISP1 DNAJC6 DOCK5 DOCK7 DPY19L3 DST DUSP1 DYNC2H1 DZIP1 EEF2K EGFR ELF2 ENO1 ETV6 EVA1C FAM13C FAM20C FAR2 FBXO31 FER FKBP5 FMNL3 FOXO1 GABRB1 GALNT13 GFAP GNA12 GNG7 GRAMD1C GRB10 GRIK3 GSG1L HDAC4 HIF3A HIP1 HNRNPU HTRA1 IFI16 IGF1R IGSF9B IKZF2 IL6ST INPP5A INPP5F INTS10 IRS2 ITGA8 ITPK1 KAT2B KCND3 KCNIP1 KCNMB4 KCNQ3 KCTD3 KIAA1217 KIAA1958 KIF19 KLF15 KMT2C L3MBTL4 LAMP2 LIFR LPIN1 LPL LPP MAP1LC3B MARCHF6 MEGF11 MGLL MKLN1 MPPED2 MSI2 MT3 MTERF1 MXI1 MYO9A MYT1 NBAS NCOA1 NEBL NFASC NPAS2 NPAS3 NPL NRCAM OPHN1 OSBPL1A OSMR OTUD7B PARD3 PCCA PDK4 PDZD2 PGAP1 PHACTR3 PHC2 PHYHIPL PIK3R1 PIP4K2A PITPNM2 PLD5 PLEKHA2 PLPP4 PRKAG2 PRKCA PRKX PRXL2A PTCH1 PTPRJ PYGL RAB10 RAB11A RAB31 RAB3IP RAB5A RAD18 RAMP1 RASSF4 RGCC RHOU RNF157 RPS6KA2 RTKN RTN1 RXRA SAMHD1 SEMA3E SGK1 SGMS1 SH3RF3 SIK3 SLAIN1 SLC1A2 SLC24A2 SLC25A27 SLC35F5 SLC6A11 SMOC1 SNAP25 SNX13 SORBS1 SORT1 SPARCL1 SPOCK1 SPRED2 STAT3 STAT5B STK3 TAFA5 TIAM1 TIMP3 TLE1 TLN2 TMED10 TMEM132B TMEM132C TMOD1 TMT1A TNIK TNKS TNS1 TPCN1 TPM1 TPST1 TRIO TSC22D1 TSPYL2 TXNIP TYRO3 UBASH3B UBE4B UHRF2 UNC5D USP54 VCAN YAF2 ZBTB16 ZCCHC14 ZDHHC14 ZFPM2 ZHX2 ZHX3 ZMIZ1 ZMYND8 ZNF451

Column: media-9.xlsx-OPC-braak_decrease_early
Genes (250): ACAP3 ADAMTS6 ADCY8 ADRA1A AFF3 AGAP1 AGO3 ANK3 ANKS1B ANO3 ANO4 ARPP21 ASTN2 ATP2C2 AUTS2 BCAN BCAS1 BCHE BRINP1 C2orf72 CA10 CA8 CACNA1A CACNA1D CACNA1E CACNG4 CADPS CAMK4 CASK CCDC200 CCND1 CDH10 CDH18 CLSTN2 CMYA5 CNTN4 CNTNAP2 COL20A1 COL5A3 COL9A1 COL9A2 COL9A3 CSPG5 CTTNBP2 CYRIB DCLK2 DDAH1 DENND5A DLG2 DLGAP1 DMD DOK5 DTNA ELMO1 EPN2 ESRRG ETV5 FAM184A FARP2 FAT3 FBLN2 FERMT1 FGF12 FGFR1 FHIT FRMD4B FRMD6 GALNT10 GHR GINS3 GOLGA8A GOLGA8B GPC5 GPC6 GPM6A GPR158 GPR37L1 GRAMD2B GRIA1 GRIA3 GRID2 GRIK1 GRIK4 GRIP1 GRM5 HES5 HS6ST3 IL1RAP JARID2 KAT6B KAZN KCNH5 KCNIP4 KCNJ6 KCTD16 KHDRBS2 KIF13A KIF26B KLF12 KLHL1 LAMA4 LDB2 LDLRAD4 LHFPL3 LHFPL6 LIMA1 LNX1 LRFN5 LRMDA LRP1 LRP1B LRRC4C LRRN1 LTBP1 LUZP2 MACROD2 MAGI1 MAML2 MAP2K6 MAP4K4 MCTP1 MED12L MEF2C MMD2 MOB3B MPZL1 MROH9 MTSS1 MYT1L NAV1 NAV3 NCALD NCKAP5 NELL1 NFIB NHSL1 NKAIN3 NKAIN4 NLGN4Y NOVA1 NR3C1 NR6A1 NRSN1 NRXN1 NRXN3 NSG2 NT5E NTM NTN1 NTNG1 NUP42 NXPH1 OLFM2 OLIG1 OSBPL3 PCDH11X PCDH11Y PCDH15 PDE1C PDE4D PDE7B PDGFC PDGFRA PELI2 PHACTR1 PID1 PLCB4 PLEKHH2 PLPPR1 PPFIA2 PPP1R9A PPP2R2B PREX2 PRICKLE1 PRKD1 PRRX1 PSD3 PTN PTPRD PTPRM PTPRO PTPRT PTPRZ1 RAD51B RALYL RAP1GAP RASGRF2 RBFOX1 RBPJ REV3L RIMS2 RIT2 RPL13 SAMD12 SAT1 SCN1A SEL1L3 SEMA5A SERINC5 SERPINE2 SETBP1 SEZ6L SGCZ SH3D19 SHC3 SIRT2 SLC35F3 SLC44A5 SLC60A2 SMAD3 SNTG1 SNX22 SORBS2 SOX4 SOX6 SPATA6 SPON1 ST3GAL6 ST8SIA1 STEAP1B SULF2 SUMF1 SYN2 TAFA2 TAOK3 THBS2 THSD7A TLE4 TLL1 TMEM108 TMEM132D TNK2 TOX TRPM3 TSHZ2 USP43 USP9Y UTRN UTY VEGFA VWC2 XKR4 XYLT1 ZEB1 ZEB2 ZFHX3 ZFP36L1 ZNF385D ZNF521 ZNF536

Column: media-9.xlsx-OPC-braak_increase_late
Genes (250): ABLIM1 ADARB2 ADGRB3 ADGRL3 AGMO AKT3 ALK APOD ARAP2 ARHGAP42 ARHGEF6 ARID5B ATOSA ATP10B ATP13A4 ATP1A2 ATP2B1 ATP2B4 BAZ2B BBS9 BCHE BCKDHB BCL6 BNIP3L BRINP3 C10orf90 C16orf95 CADM1 CADM2 CALCRL CALN1 CCDC50 CD81 CDH10 CDH20 CHST11 CHST3 CHST9 CNTN1 CNTN3 CNTNAP5 COBL CRADD CSGALNACT1 CSMD3 CSRNP3 CST3 CXXC4 DAB1 DCC DGKB DGKG DIAPH2 DISP1 DMD DNAH11 DOCK11 DOCK5 DOCK9 DSCAML1 EDIL3 EEF2K EGFR ENOX2 ERBB4 ESRRG ETV1 FAM13A FAM13C FBXO31 FER FGF12 FGF14 FHIT FIGN FKBP5 FLRT2 FMNL3 FXR1 GAB1 GABRB1 GALNT13 GDAP1 GLCCI1 GOLIM4 GPI GPM6B GPNMB GPRC5B GRAMD1C GRID2 GRIK1 GRM7 HDAC4 HDAC9 HIBCH HIF3A HIP1 HP1BP3 HS3ST1 HS6ST3 HSP90AA1 HTRA1 IKZF2 ITGA8 KANSL1 KAT2B KCND2 KCND3 KCNN2 KCNQ3 KHDRBS3 KIAA1217 KIAA1958 KIF13A KIF19 KIZ KLF12 LHFPL6 LIFR LMO3 LPP LRRC7 LRRTM4 MAP1LC3B MAP2 MAP3K5 MAPK10 MAPT MARCKS MBNL1 MBNL2 MCTP1 MGLL MKLN1 MPDZ MT-ATP6 MT-CO2 MT-CO3 MT-CYB MT-ND3 MT-ND4 MT3 MTX2 MXI1 MYO5A NAV3 NBEA NCAM2 NCOA2 NEGR1 NFIA NLGN1 NLGN4X NMT1 NPAS3 NR3C2 NRCAM NRG3 OLIG1 OLIG2 PAPOLA PARD3 PBX1 PCDH7 PCDH9 PDE4B PDE4D PDGFC PDK4 PDZD2 PDZRN4 PEAK1 PHACTR3 PHF21A PHLDA1 PHYHIPL PIK3CA PIK3R1 PIP4K2A PLD5 PON2 POU6F2 PPA2 PRKCE PRKG2 PTPRJ RAB10 RAB31 RAD18 RAMP1 RAPGEF4 RASSF4 RFTN2 RFX3 RGCC RICTOR RNF144A RNF150 RORA RTN1 RUNX1T1 RXRA SAMHD1 SASH1 SEM1 SESN1 SGCZ SGK1 SGMS1 SLAIN1 SLC1A2 SLC8A1 SLC9A9 SMOC1 SNX13 SOX13 SOX5 SPARCL1 STK32A TAFA1 TAFA2 TBC1D5 TBL1XR1 TCF4 TLE1 TLN2 TMT1A TNIK TNKS TOX TRAK1 TRPS1 TSHZ1 TSPAN5 TXNIP UNC5C VCAN ZBTB16 ZBTB20 ZCCHC14 ZCCHC24 ZDHHC14 ZFPM2 ZHX2 ZMAT3 ZMYND8 ZNF608 ZNF704 ZSWIM6

Column: media-9.xlsx-OPC-braak_decrease_late
Genes (247): ABCA5 ABHD2 ACAP3 ADCY8 ADK AGAP1 AGBL4 AHI1 AIG1 AMZ1 ANKDD1A ANKRD11 ANKUB1 ARGLU1 ARHGAP15 ARHGEF3 ARIH2 ASIC2 ASTN2 ATCAY ATP13A3 ATRN AUTS2 B9D1 BAALC BCL2L14 BTD C2orf72 CACNA1A CACNG4 CALM1 CASK CCDC146 CCDC88A CCSER1 CD9 CD99L2 CDH12 CEMIP CENPP CFTR CHSY3 CIRBP CLIC4 CLIP2 CLSTN2 CNTN5 CNTNAP2 COL20A1 COL5A3 CPLANE1 CRACDL CRLF3 CTNNA3 CYRIB DDHD1 DDX24 DENND2A DENND5A DHX36 DNAJC10 DNM1L DPH6 DTNA DYNC1H1 ENOSF1 ENOX1 ENPP2 EPB41L2 EPN2 FAM184B FGFR1 FILIP1L FNBP4 FRMD4B FRMD5 FSIP2 FUS GALNT10 GAS7 GOLGA4 GOLGA8A GOLGA8B GPATCH2 GPC3 GPCPD1 GPR158 GRIK4 GRIP1 HAP1 HERC1 HGSNAT HIP1R HMGN1 HMGXB3 HNRNPDL ICA1 IFNGR2 IL1RAP IL7 INKA2 INSYN2A IRF1 KCNMA1 KCNQ1 KCNQ5 KIAA1549L KIF26B KIF3A KLHDC10 KLHL23 KLHL28 LAMA4 LDLRAD4 LHFPL3 LIMA1 LUC7L LUC7L3 MAMLD1 MAP1B MATN2 MMD2 MON2 MROH9 MTERF1 MTMR1 MYEF2 MYRIP NAV2 NDUFB9 NKAIN2 NKAIN3 NKTR NLGN4Y NRXN3 NTN1 OLFM2 PAFAH1B1 PAMR1 PAPPA PARG PCDH11Y PCNX2 PDCD6IP PDE5A PDE8A PDHX PER3 PHACTR4 PHLDB1 PIGC PIGL PIK3CB PIP5K1A PLAT PLCE1 PLEKHH1 PLEKHH2 PLP1 PLPP3 PMP2 PNN PPP3CC PPP6R2 PREX1 PREX2 PRKCB PTK2 PTPRO RAB11FIP3 RANBP17 RASGRF2 RBFOX1 RBM25 RIMS1 RIMS2 RNF111 ROBO2 RPL13 RPRD2 SCFD2 SECISBP2 SEL1L3 SETBP1 SFPQ SGCD SH3RF3 SHC3 SHISA9 SHROOM4 SLC16A9 SLC23A2 SLC25A36 SLC35F3 SLC60A2 SLC8A3 SLF2 SNED1 SOBP SORCS1 SPAG9 SPATA6 SPDYE3 SPG7 SREBF2 SRSF5 STAG3 STAT1 STK33 STRADB SUMF1 SUSD5 SYN2 SYT1 SYT11 TAF1D TARBP1 TENT5A TMEM178B TMEM41B TNFRSF21 TNRC6C TPST1 TRIM33 TRIM44 TRPC1 TTN TYW1 UBE3A UGDH UHRF2 UNC79 URI1 USP9Y UTY VAV3 VEGFA WSB1 WSCD1 XKR4 XYLT1 YME1L1 ZFHX3 ZMAT1 ZNF565 ZNF708 ZRANB2

Column: media-9.xlsx-OPC-Protective_early
Genes (244): AASS ABHD2 ADAMTS9 ADGRG1 AGBL3 AHI1 AKAP19 AKNAD1 ALDH1L1 AMMECR1 AMZ1 ANGPT2 ANGPTL1 ANKRD10 ANKRD23 ANKUB1 ARGLU1 ARHGAP15 ARHGEF3 ARIH2 ARMC8 ATP13A5 ATP8B1 AZIN1 B2M B3GNT5 B9D1 BAALC BACH1 BCAT1 BCL2L14 BCL6 BEST3 BIRC6 BTD C11orf65 CALD1 CAMK2D CBR4 CC2D2A CC2D2B CCNC CD46 CD81 CD99L2 CDH12 CEMIP CFTR CGGBP1 CIRBP CLTA CNTN5 CPB2 CRLF3 CTNNA1 CTNNA3 DDHD1 DDHD2 DDX24 DDX46 DDX5 DIMT1 DNAH11 DNAJC2 DNHD1 DNM1L DPY19L1 DUOX1 EEA1 EFCAB13 ELL2 EMC3 ERAP1 EYS FAM13C FAM185A FAR2 FBXL13 FGF1 FILIP1L FMO3 FNBP4 FNDC3A FOXJ3 FRMD5 FSIP2 FTH1 GAS7 GCNT1 GLDC GLIPR1L1 GLIS3 GLRX GNA12 GNPTAB GOLGA8A GOLGA8B GPC3 GPR155 GPR158 H3-3B HAP1 HEPN1 HGSNAT HHIP HMGN1 HNRNPA2B1 HNRNPDL IFNGR2 IL1RAPL2 IL3RA IL7 INSYN2A INTS12 IRF1 ITM2C KCNC1 KCNQ1 KIF3A KLHL28 LMO2 LRPAP1 LUC7L3 MAK MARCHF3 MARCHF6 MATN2 MAX MEF2C MGST1 MROH9 MRPL19 MTCP1 MYEF2 MYRIP NCOA1 NDFIP1 NDUFB9 OSMR P2RY14 PAMR1 PAPPA PARG PAXBP1 PDCD6IP PDE5A PDE8A PDXDC1 PEX1 PHYHIPL PIGC PIK3CB PLAG1 PMP2 PNN POLR1C PPP3CC PREX2 PRSS48 PRSS51 PSMA3 PTGR1 PTK2 PTN PTPRZ1 PTRH2 RAB11A RAB3IP RAPH1 RASA1 RASGRF2 RBM39 RBM4B RCOR3 RDX REDIC1 RGS17 RIC3 RIMS1 RNF111 RPA3 RPL13 RPL30 RUNX2 SCG3 SCRG1 SECISBP2 SERGEF SERP1 SGCE SHISA9 SHOC1 SLC24A2 SLC24A5 SLC25A12 SLC25A36 SLC35D4 SLC35F5 SLC60A2 SNED1 SOD2 SPATA6L SPDYE3 SPRED1 SRSF10 SRSF11 SRSF5 STAG3 STAT1 STK17A STK3 STRADB SUMF1 SVIL SYCP2 TAF1D TCHP TIMP3 TMLHE TOM1L1 TPST1 TRAF3IP2 TRIM13 TSBP1 TTC19 TTC6 TTN UHRF2 UPF3A VAV3 VEGFA VEZT WDR11 WDR12 WNK3 WSB1 WWP1 ZFHX3 ZNF197 ZNF302 ZNF565 ZNF708 ZPBP ZRANB2

Column: media-9.xlsx-OPC-Damaging_early
Genes (250): ABLIM1 ACAP3 ADAMTS17 ADARB2 ADGRB3 ADGRL3 AFAP1L2 AGAP1 AKAP6 ANK3 ANKRD11 ANKS1B ANO4 APBB2 ARPP21 ATP10B BACH2 BAZ2B BRINP3 C10orf90 CA10 CACNA2D3 CADM1 CADM2 CAMSAP2 CDH10 CDH20 CDK14 CELF2 CERS6 CHL1 CHST11 CHST9 CLASP1 CMIP CNTN1 CNTN3 CNTNAP5 COBL CRADD CREB5 CSMD1 CSMD3 CSRNP3 CTNNA2 CTNND2 CUX1 CXXC4 DAB1 DCC DGKB DISC1 DLG2 DLGAP1 DMD DNM3 DOCK10 DOCK4 DOCK9 DPP6 DSCAM DSCAML1 DST EGFR ERBB4 ESRRG EXOC4 EYA2 FAM13A FARP2 FARS2 FBXL7 FCHSD2 FGF12 FGF14 FGFR1 FHIT FLRT2 FRMD4A FRY GAB1 GABRB1 GDAP1 GPC6 GPR174 GRIA3 GRIA4 GRID2 GRIK1 GRIK4 HDAC4 HDAC9 HIBCH HIP1 HIPK2 HMGB1 HS6ST3 HSP90AA1 HSPH1 IGF1R IL1RAPL1 ILDR2 KAZN KCND2 KCNIP4 KIF13A KIF26B KIZ KLF12 KLHL1 LDLRAD4 LHFPL3 LPP LRMDA LRP1B LRRC4C LRRC7 LRRN1 LRRTM3 LRRTM4 LUZP2 MACROD2 MAGI1 MAGI2 MAML2 MAP2 MAPK10 MAPT MARCHF1 MAST4 MBNL1 MBNL2 MCTP1 MDGA2 MMD2 MPDZ MSI2 MSRA MT-ATP6 MT-CO1 MT-CO2 MT-CO3 MT-CYB MT-ND3 MT-ND4 MYO5A MYT1L NALF1 NAV1 NAV3 NCALD NCAM1 NCAM2 NCKAP5 NEGR1 NELL1 NFIA NKAIN3 NLGN1 NLGN4X NPAS3 NRG3 NRXN1 NTM NTRK2 NXPH1 OSBPL1A P2RX7 PAPOLA PARD3 PBX1 PCDH15 PCDH7 PCDH9 PDE1C PDE4D PDE7B PDZD2 PDZRN4 PEAK1 PEX5L PHACTR3 PLCB1 PLCB4 PLCE1 PLCL1 PLPPR1 POU6F2 PPP2R2B PRKCA PRKCE PRUNE2 PTPRD PTPRE PTPRN2 PTPRT QKI RALYL RAPGEF4 RFTN2 RGS12 RIN2 RNF130 RNF144A RORA RXRA SCN1A SEM1 SEZ6L SGCZ SGIP1 SGK1 SLC24A3 SLC8A1 SLC9A9 SLIT1 SNTG1 SOX5 SPOCK3 SSBP3 STK32A SYNE1 TAFA1 TAFA2 TANC2 TCF4 THRB TLN2 TMEM108 TMEM132C TMEM132D TNR TNS3 TOX TRPS1 TSHZ1 VCAN WWOX XYLT1 ZBTB16 ZBTB20 ZCCHC24 ZEB1 ZEB2 ZFHX4 ZHX2 ZMIZ1 ZNF516 ZNF704 ZSWIM6

Column: media-9.xlsx-OPC-Protective_late
Genes (246): AASS ABHD2 ACTN2 ADAMTS9 AGBL3 AGBL4 AHI1 AKAP12 ALDH1L1 AMZ1 ANKDD1A ANKRD10 ANKUB1 AP2B1 APBA2 ARGLU1 ARHGAP15 ARHGEF3 ARID5A ARIH2 ARMC8 ASIC2 ATP13A3 B2M BAALC BCL2L14 BCL6 BEAN1 BEST3 BIRC6 BTAF1 BTD C1QTNF7 CACNG5 CAMK2D CAMTA1 CC2D2A CCNC CCNL1 CD46 CD99L2 CDH12 CDYL CEMIP CFAP298-TCP10L CFTR CIRBP CIT CLIC4 CNTN5 CRACDL CRLF3 CRY1 CTNNA3 DDX24 DDX46 DDX5 DENND4A DHX36 DICER1 DNHD1 DNM1L DOCK5 DPY19L1 DYNC2I1 EEA1 EFCAB13 ELF2 ELL2 ENPP2 EPB41L2 FADS2 FAM184B FAM20C FAR2 FBXL13 FBXL5 FILIP1L FNBP4 FNDC3A FNDC3B FOXJ3 FSIP2 FTH1 FUS GADD45B GAS7 GLDC GLIPR1L1 GLIS3 GLRX GNA12 GOLGA4 GOLGA8A GOLGA8B GPC3 GPCPD1 GPR155 GPR158 GRAMD1C H3-3B HAP1 HGSNAT HMGN1 HNRNPA2B1 HNRNPDL HNRNPR IFNGR2 IGSF9B IL1RAP IL7 INPP5F INSYN2A INTS10 IRF1 ITPKC KALRN KCNC1 KCNIP1 KCNMB4 KCNQ1 KDM7A KIAA0040 KIF3A KLHL28 L3MBTL4 LMO2 LPIN1 LUC7L LUC7L3 LYST MAK MAP1B MARCHF3 MATN2 MAX MROH9 MTCP1 MTERF1 MTMR1 MYEF2 MYO9A NAV2 NCOA1 NKTR NPAS2 NRDC OSMR P2RY14 PAM PAMR1 PAPPA PARG PAXBP1 PDCD6IP PDE5A PDE8A PDHX PDXDC1 PFKFB3 PGCKA1 PIGC PIK3CB PIP4K2A PIP5K1A PLAG1 PLAT PLPP3 PLPP4 PMP2 PNN PPP3CC PREX1 PREX2 PTK2 PYGL RAB11A RAB3IP RAPH1 RASA1 RASGRF2 RBM25 RDH10 RDX REDIC1 RELL1 RETREG1 RNF111 RNF157 RPL13 RSRP1 SAMD4A SCMH1 SECISBP2 SERGEF SGCD SHISA9 SHOC1 SHROOM4 SIPA1L2 SLC24A2 SLC35D4 SLC35F5 SLC60A2 SNED1 SORBS1 SPDYE3 SPOCK1 SPRED1 SRSF10 SRSF11 SRSF5 STAG3 STAT1 STAT3 STK17A STK3 STRADB SUMF1 SYN3 TAF1D TANC1 TCF25 TERF2IP TIAM1 TIMP3 TPST1 TRIM24 TRIM44 TRIO TTC19 TTC6 TTN TYW1 UBASH3B UHRF2 UPF3A VAV3 VEGFA WDR11 WSB1 XRCC5 YME1L1 ZNF565 ZNF708 ZRANB2

Column: media-9.xlsx-OPC-Damaging_late
Genes (250): ACTB ADARB2 ADD3 ADGRB3 ADGRL3 AFAP1L2 AKAP6 ALCAM ANK3 ANKS1B APBB2 ARHGAP42 ARPP21 ATP10B BAZ2B BBS9 BCAS1 BCHE BMP7 BRINP3 C10orf90 CADM1 CADM2 CALCRL CCDC50 CDH10 CDH13 CDH20 CHST11 CNTN1 CNTN3 CNTN4 CNTNAP5 COBL COL9A1 CRADD CRB1 CSGALNACT1 CSMD1 CSMD3 CSRNP3 CTNNA2 CTNND2 CXXC4 DAB1 DCC DIAPH2 DISC1 DISP1 DLG2 DLGAP1 DMD DOCK10 DOCK9 DPP6 DSCAM DSCAML1 EGFR ERBB4 ESRRG ETV1 EXOC4 FAM13A FAT3 FBXL7 FCHSD2 FGF12 FHIT FIGN FLRT2 FRMD4A FXR1 GAB1 GALNT13 GDAP1 GLCCI1 GPC5 GPC6 GPM6B GRIA3 GRIA4 GRID2 GRIK1 GRIK2 GRIN2B GRM5 GUCY1A2 HDAC9 HIP1 HMGB1 HP1BP3 HS6ST3 HSP90AA1 IKZF2 IL1RAPL1 KAT2B KAZN KCND2 KCNIP4 KCNQ3 KCTD16 KHDRBS3 KIF13A KIF26B KIZ KLF12 KLHL1 LDLRAD4 LHFPL6 LMO3 LRFN5 LRRC4C LRRC7 LRRN1 LRRTM3 LRRTM4 LUZP2 MAGI1 MAGI2 MAML2 MAP2 MAPK10 MAPT MARCKS MAST4 MBNL2 MCTP1 MDGA2 MPDZ MT-ATP6 MT-CO2 MT-CO3 MT-CYB MT-ND3 MT-ND4 MTSS1 MTSS2 MYO5A MYT1L NAV1 NAV3 NCALD NCAM1 NCAM2 NCKAP5 NEGR1 NELL1 NFIA NFIB NKAIN3 NLGN1 NLGN4X NLGN4Y NOVA1 NR3C2 NRG3 NRXN1 NTM NXPH1 OLIG1 OLIG2 OPHN1 P2RX7 PAPOLA PARD3 PBX1 PCDH11Y PCDH15 PCDH7 PCDH9 PDE1C PDE4B PDE4D PDE7B PDZD2 PDZRN4 PEAK1 PELI2 PHACTR3 PID1 PIK3CA PIK3R1 PLAAT1 PLCB1 PLCB4 PLCL1 PLPPR1 POU6F2 PPP2R2B PRKD1 PRKG2 PRRX1 PTPRT QKI RAB27B RAB31 RALYL RAPGEF4 RFTN2 RIN2 RNF144A RNF150 RORA RUNX1T1 RXRA SASH1 SCD5 SCN1A SEM1 SEZ6L SGCZ SGK1 SLAIN1 SLC24A3 SLC44A5 SLC8A1 SLC9A9 SMOC1 SNTG1 SORBS2 SOX5 SOX6 ST6GAL2 STK32A TAFA1 TAFA2 TANC2 TCF4 TCF7L2 THSD7A TLE4 TLN2 TNS3 TOX TRPS1 UNC5C USP9Y UTY VCAN XYLT1 ZBTB20 ZCCHC24 ZEB2 ZFHX4 ZHX2 ZMAT3 ZNF462 ZNF521 ZNF704 ZSWIM6

Column: media-9.xlsx-Mural-braak_increase_early
Genes (250): AASS ABCA5 ADAMTS1 ADAMTS4 ADAMTS9 ADCY3 ADGRD1 AHCYL2 AHI1 AKAP13 ALPK1 ANKH ANKRD17 APOD APOLD1 ARFGAP3 ARHGAP26 ARHGEF7 ARID4B ARID5B ARIH1 ATP13A3 ATP1B3 BCL6 BICC1 BNC2 BRAF BRD4 BTBD9 C1RL C1S C7 CALCOCO2 CAMKMT CAMTA1 CAPZB CBLB CCNH CCNL1 CDC42EP4 CEBPD CFH CHD1 CMSS1 CNN3 COL11A1 COL4A1 COL4A2 COL4A4 COPA CP CPM CREB3L2 CREM CRISPLD2 CRTC3 CTBP2 DAPK1 DDIT4 DDX3X DDX5 DENND3 DENND4A DNAJC1 DUSP1 ECE1 ELF2 ELL2 ENPEP EYA2 EZR F3 FBN1 FILIP1L FKBP5 FLVCR2 FMNL2 FNDC3A FOSL2 FOXO3 FSTL1 GABRE GADD45B GALNT15 GALNT2 GBE1 GK5 GLIS3 GLRX GPC6 GPX3 GRAMD2B HEYL HIF3A HIPK2 HIPK3 HIVEP2 IGFBP4 IL18R1 IL1R1 INTS6 JAG1 JAK2 JUNB KAZN KCNE4 KCNIP4 KCNMA1 KCNQ3 KCNT2 KDM6A KLF9 KLHL29 KSR1 LAMB1 LARP4 LDLRAD3 LPAR1 LPP LRP1B LYST MAN2A1 MAOA MAP2K6 MAP3K5 MAPKAPK2 MCC MDM2 MED13 MED13L MERTK MID1 MKLN1 MPZL1 MRTFA MT2A MTHFD1L MXI1 MYRIP NAA11 NAMPT NAP1L1 NAV2 NCOA7 NDRG1 NEGR1 NFIL3 NFKBIZ NID1 NIPBL NLGN1 NOVA1 NRDC NRP2 NTRK3 OLA1 OSMR PCBP3 PCGF5 PDE10A PDE3A PDE4D PDE7A PDK1 PDK4 PDLIM1 PER1 PGAP1 PHC2 PHLDA1 PITPNC1 PKP2 PLPP1 PPP2R1B PTMA RAB11A RASAL2 RBMS1 RGL3 RHEB RHOB RHOBTB3 RIMS1 RNF115 RNF24 SAMD4A SAT1 SCMH1 SEC23A SEMA3C SESN1 SESTD1 SGIP1 SH3BP5 SIK2 SIK3 SLC16A12 SLC22A23 SLC2A3 SLC38A2 SLC39A11 SLC4A7 SLC6A17 SLC7A2 SMCHD1 SMURF1 SND1 SNX25 SNX9 SORBS1 SORT1 SPIDR SRGN SSBP3 STAT3 STK3 STK38 STK39 STXBP4 SYT1 TACC1 TANK TBC1D8 TBX15 TGFBR3 TMEM108 TMEM165 TMOD1 TMTC1 TOP1 TRIO TRPC4 TRPM3 TSC22D3 UBE2D3 UBR5 UGGT2 USP32 USP53 USP54 VMP1 VPS13D WIPI1 XRCC5 YBX3 ZBTB16 ZCCHC24 ZCCHC7 ZFAND3 ZSWIM6

Column: media-9.xlsx-Mural-braak_decrease_early
Genes (249): A2M ABCA9 ACTB ACTN4 ADARB2 ADCY9 ADGRF5 ADGRL3 ADK AFAP1L2 AGAP1 AK5 AKAP7 ANO10 ANO3 APBB2 ARHGAP29 ARHGAP44 ARHGAP6 ARHGEF17 ARMCX4 ASAP2 ATP1A2 ATXN1 B2M BCAS3 BCL2 BLTP1 CACNA1C CACNA2D3 CCDC141 CCDC3 CDC42BPA CDH6 CHD9 CIRBP CLCN3 CLYBL CNTN6 COBLL1 COL24A1 COL27A1 COL6A1 COL6A2 COLEC12 CPE CPQ CTTNBP2 CYP7B1 CYTH3 DAB1 DACH1 DENND2B DGKB DLC1 DLEU7 DOCK10 EBF1 ECM2 EPHA3 ESRRG ETS1 FARP2 FBXW8 FGF1 FOXN3 FOXP2 FRMD3 FRMD4A FRMD6 FRY FRZB GAB1 GALNT18 GPC5 GPR174 GRIA4 GRID2 GRK3 GRM3 GRM8 GUCY1A1 GUCY1B1 HIP1 HTR1F IFI44L IGFBP7 IL34 INPP4B IQSEC1 ISYNA1 ITGA1 ITGA7 ITIH5 ITM2B ITPR1 ITSN1 KANK2 KCNIP1 KIAA1328 KIF13A KIRREL1 KLF12 KLHL23 KTN1 LAMC1 LBH LDB2 LHFPL6 LRMDA LSAMP MAML3 MAP2 MAPK10 MAST4 MED12L MEF2C MELTF MGLL MICU3 MPPED2 MPRIP MRC2 MT-ATP6 MT-CO1 MT-CO3 MT-ND3 MT-ND4 MYO1B MYO6 MYOM1 NCALD NEDD4L NFASC NKD1 NOTCH3 NR1D2 NR2F1 NR2F2 NR3C1 NR3C2 NRG2 NTM NTN1 NTN4 NUBPL OPCML P2RY14 PAG1 PALD1 PARVA PDE2A PDGFRB PDZD2 PDZRN3 PEAK1 PHLDB2 PHLPP1 PIK3CD PITPNM2 PLCB4 PLCH1 PLCL1 PLXDC1 POU6F2 PPARGC1B PPM1H PPM1L PREX2 PRKG1 PRMT2 PRRX1 PSD3 PTCH1 PTN PTPRK QKI RAD51B RAPGEF1 RAPGEF5 RASGRF2 RBM20 RERG RERGL RGL1 RGS4 RGS5 RGS6 RNF150 RNF220 ROR1 RORA RUFY3 SASH1 SCARB1 SEMA5A SEPTIN7 SERINC5 SESN3 SH3KBP1 SLC12A7 SLC19A1 SLC1A3 SLC20A2 SLC30A10 SLC38A11 SLC40A1 SLC6A1 SLC6A12 SLC6A13 SMIM19 SMOC2 SMYD3 SNRK SNTB1 SOBP SOX5 SPECC1 ST3GAL5 STAC STAMBPL1 SYNE1 SYNE2 SYNPO2 SYTL2 TBX18 TCF4 TCF7L1 TESC TJP1 TMEM51 TNRC6B TPCN1 TRPC3 TTN UNC5B USP9Y UST UTY VWA8 WWOX XAF1 ZEB1 ZFHX3 ZFP36L1 ZNF385B ZNF618 ZNRF3 ZSWIM5

Column: media-9.xlsx-Mural-braak_increase_late
Genes (249): AASS ABLIM1 ACADL ADAMTSL3 ADARB1 AFDN AHCYL2 AKAP13 AKT3 ALCAM ALDH1L1 ALDH7A1 ANKRD28 ANKS1A ANO2 AOPEP APCDD1 APOD ARHGAP10 ARHGEF28 ARID1B ASTN2 ATOSA ATP1B3 BACH2 BAZ2B BCAT2 BCKDHB BCL6 BICC1 BMP5 BMP6 BNC2 BNIP3L C8orf34 CARMIL1 CCND3 CDC14A CEBPD CHD9 CHRM3 CHST15 COL11A1 CTBP2 DAB1 DAPK1 DCAF6 DCDC2C DENND3 DHRS3 DIXDC1 DNAH11 DOCK4 DUSP1 EGFR EHBP1 ELF1 ENPP6 ERBIN ERRFI1 EVA1C EXT1 EYA1 EYA2 EYS FAM20A FAM91A1 FAT3 FAT4 FBN1 FBXL7 FBXO32 FCHO2 FGFR2 FKBP5 FMNL2 FOXO1 FOXO3 FOXP2 FSTL4 GABARAPL1 GALNT15 GK5 GLUL GMDS GPC6 GPM6A GRAMD2B GREB1 HDAC4 HIF3A HP1BP3 HS3ST5 IGF1R IGFBP5 IL18 ILDR2 INSR INTS6 ISYNA1 ITGA11 JAM2 JAM3 JARID2 KANSL1 KANSL1L KAZN KCNMA1 KCNQ3 KIAA1217 KLF15 L3MBTL4 LEPR LHFPL2 LIFR LINGO2 LPP LRP1B LSS LTBP1 MAGI1 MAGI2 MAPK10 MBNL2 MED13L MKLN1 MSI2 MT-ATP6 MT-CO3 MT-ND3 MXI1 N4BP2L2 NADK2 NCOA1 NCOA2 NCOA3 NDRG1 NEBL NEO1 NFIA NFIB NFKBIA NHSL2 NKD1 NPAS2 NR2F1 NT5C2 NTRK3 NXN PAM PARD3B PDGFD PDZRN4 PHACTR2 PIAS1 PIK3C2A PIK3CA PKP2 PLA2R1 PLEKHA5 PLPP1 PLXNA4 PPFIBP1 PPP1CB PRDM6 PRELP PRKAG2 PRKCA PTPN13 PTPRE RANBP3L RBPJ RCAN2 RFTN2 RFX3 RGCC RIN2 RIPOR3 RNF115 SAMD12 SDK1 SEM1 SEMA3C SESN3 SESTD1 SGMS1 SH3BP5 SH3PXD2A SHISA6 SIK2 SIPA1L1 SLC16A12 SLC22A23 SLC24A3 SLC38A2 SLC39A11 SLC41A2 SLC47A1 SLC4A4 SLC6A12 SLC6A20 SLC7A2 SLC9B2 SLCO1A2 SLIT2 SNED1 SNTG2 SNX25 SORBS1 SPTLC3 SRGAP2 SRRM2 SSBP3 ST6GAL1 STAG1 STIM2 SYTL4 TACC1 TBC1D8 TBX15 TCF7L2 TEAD1 TFDP2 TGFBR3 THSD4 TMEM132C TMOD1 TMTC1 TNS1 TRPM3 TSC22D3 TSPAN18 TUT7 UBR5 UNC5C URB1 USP34 USP53 USP54 UST VEGFA VPS13A WDR86 WWOX WWTR1 ZBTB16 ZC4H2 ZFAND5 ZIC1
